Source: Rummagene, which extracts columns of genes from supplementary tables. Genes are given as human symbols even where the study used another organism, and not in the table's order.

Genes (9): ATR ATRX BACH1 BAP1 BARD1 BLM BRCA1 BRCA2 BRIP1
Column: 41416_2018_274_MOESM1_ESM.docx-0-ATM
Caption: gene involved in DNA repair. The HRR genes interrogated are listed in Supplementary Table **1**  Supplementary material

Genes (8): CHEK1 CHEK2 CUL4A FANCA FANCC FANCD2 FANCE FANCF
Column: 41416_2018_274_MOESM1_ESM.docx-0-CDK12
Caption: gene involved in DNA repair. The HRR genes interrogated are listed in Supplementary Table **1**  Supplementary material

Genes (9): FANCI FANCL FANCM MLH1 MRE11 MSH2 MSH6 MUTYH NBN
Column: 41416_2018_274_MOESM1_ESM.docx-0-FANCG
Caption: gene involved in DNA repair. The HRR genes interrogated are listed in Supplementary Table **1**  Supplementary material

Genes (8): PARP1 PARP2 PARP3 PARP4 PMS2 PRKDC RAD50 RAD51
Column: 41416_2018_274_MOESM1_ESM.docx-0-PALB2
Caption: gene involved in DNA repair. The HRR genes interrogated are listed in Supplementary Table **1**  Supplementary material

Genes (5): RAD52 RAD54L RPA1 TIPARP XRCC3
Column: 41416_2018_274_MOESM1_ESM.docx-0-RAD51C
Caption: gene involved in DNA repair. The HRR genes interrogated are listed in Supplementary Table **1**  Supplementary material

Paper: PMC6265286
